Gene lists read by software from the paper's tables and supplementary files (Rummagene). Names were converted to human gene symbols, whatever the organism studied; row order is not kept.

Genes (20): ACE, ADORA1, CHRM4, DHFR, GRIN2A, GRIN2B, HCRTR1, HCRTR2, ITGAL, ITGAX, JAK1, JAK3, NOS3, PRKCI, PRKCZ, PTGIS, SLC22A6, SLC6A4, SLC6A8, TFRC
Column: ijms-25-04636.nxml-Table_1-Protein

Paper: PMC11083729
